Paper: PMC13572185
Source: Rummagene, which extracts columns of genes from supplementary tables. Genes are given as human symbols even where the study used another organism, and not in the table's order.

Column: mmc1.docx-2-Gene
Genes (8): ELN, TGFBR3, SMAD7, SLC39A6, SMAD4, SLC39A13, SLC39A10, MAP3K7
